Paper: PMC3273164
Source: Rummagene, which extracts columns of genes from supplementary tables. Genes are given as human symbols even where the study used another organism, and not in the table's order.

Column: evr134.nxml--Gene_ID
Caption: species, significantly more than expected by chance (hypergeometric test, P = 7.595 × 10−18; **table 3**)  The Overlap Get of Genes That 1) Show Significant P Values for Selection in Noncoding Regions in Both Humans and Chimpanzees and 2) Also Show Evidence for Significant Differential Expression by Life History Stage in the Baboon Ovary Gene Expression Dataserpina3CHGALMO1OSMRDRG1CAMPdusp5pfkfb3SCUBE3vwa2
Genes (6): CAMP, CHGA, DRG1, LMO1, OSMR, SCUBE3

Column: evr134.nxml--Gene_ID_1
Genes (35): AADAC, ADAMTS16, ANKRD31, CAMP, CHI3L1, CTSG, CXCL8, CYP21A2, DDX21, DEPP1, DLK1, DST, EFNA5, EPO, ERRFI1, GALR3, HIF1A, HLA-DQB1, KCNN4, LGALS3, MYOC, NFIL3, OSMR, PAPPA, PPARGC1A, PTCHD1, RAB38, RPF2, S100A8, SBNO2, SLC7A8, TIMP1, TRIB1, WNT6, ZFP36
